Paper: PMC11220967
Source: Rummagene, which extracts columns of genes from supplementary tables. Genes are given as human symbols even where the study used another organism, and not in the table's order.

Column: 40104_2024_1048_MOESM1_ESM.docx-0-Gene_symbol
Genes (9): ACTB, ALPL, B2M, GAPDH, PPIA, SDHA, TBP, TUB, YWHAZ
